Source: Rummagene, which extracts columns of genes from supplementary tables. Genes are given as human symbols even where the study used another organism, and not in the table's order.

Genes (43): MYL2, MYL3, CALM3, PRKAG2, MYBPC3, TSC2, TRDN, OTC, KCNQ1, MAX, CALM1, ATP7B, RYR2, TGFBR1, ENG, SDHAF2, BMPR1A, RET, SCN5A, BRCA1, MYH7, SMAD3, HFE, TSC1, TNNI3, CASQ2, TGFBR2, SDHC, SMAD4, ACTC1, FLNC, FBN1, SDHD, TMEM127, GAA, CALM2, PALB2, KCNH2, RYR1, TNNT2, TPM1, BRCA2, SDHB
Column: CTS-19-e70464.nxml-TABLE_1-Implication_level_N_of_gene_phenotype_pairs

Genes (81): CALM1, MYL2, MEN1, FBN1, COL3A1, MYH11, TMEM127, SDHD, LDLR, BRCA2, DES, LMNA, HNF1A, MSH6, TP53, RB1, PMS2, TPM1, OTC, STK11, ATP7B, BRCA1, APOB, MAX, TGFBR2, TSC2, ACTA2, TNNI3, RYR2, RYR1, SMAD3, MSH2, MYH7, CASQ2, PTEN, NF2, MYBPC3, SDHC, RBM20, PRKAG2, RET, BTD, APC, SDHAF2, WT1, BAG3, SCN5A, CALM3, KCNH2, ACVRL1, BMPR1A, TSC1, DSP, TMEM43, CACNA1S, CALM2, MYL3, ACTC1, TRDN, HFE, TTR, FLNC, PCSK9, GAA, PALB2, SMAD4, TTN, PKP2, RPE65, GLA, TNNT2, DSC2, SDHB, TGFBR1, DSG2, KCNQ1, ENG, TNNC1, MLH1, VHL, MUTYH
Column: CTS-19-e70464-s001.xlsx-Sheet1-Table_S1_Compiled_ACMG-SF_v3_2_Gene-Phenotype_Pair_and_Pharmacotherapy_Implications_Extracted_from_Multiple_Databases

Genes (8): LMNA, TTR, GLA, TP53, LDLR, VHL, RET, GAA
Column: CTS-19-e70464-s001.xlsx-Sheet1-Unnamed_20

Paper: PMC12796505
